Paper: PMC7783453
Source: Rummagene, which extracts columns of genes from supplementary tables. Genes are given as human symbols even where the study used another organism, and not in the table's order.

Column: fimmu-11-598532.nxml--Ligands
Caption: production in stromal cells which in turn directly or indirectly stimulate cancer metastases (50). **Table 1**  Stromal chemokines contributing to local invasion of primary tumorCCR2CCR1, CCR5CCR1, CCR2, CCR3CCR4CCR8CCR6CXCR1, CXCR2CXCR4CXCR7 (ACKR3)CXCR6
Genes (8): CXCL12, CXCL16, CCL18, CCL20, CXCL8, CCL7, CCL2, CCL5

Column: fimmu-11-598532.nxml--Receptors
Genes (6): CCR4, CCR8, CCR6, CXCR6, CCR2, CXCR4
